Paper: PMC8555129
Source: Rummagene, which extracts columns of genes from supplementary tables. Genes are given as human symbols even where the study used another organism, and not in the table's order.

Column: 12920_2021_Article_1104.nxml--Gene
Caption: using CMA revealed microdeletions at regions encompassing the genes of the SWI/SNF complex (Table **4**)  Genotypes of patients with SSRIDDs (ARID1B: NM_020732.3, SMARCA4: NM_001128845.1, SMARCB1: NM_001007468.2, SMARCA2: NM_003070.5)ARID1BSMARCA4SMARCB1ARID2SMARCA2
Genes (5): ARID1B, ARID2, SMARCA2, SMARCA4, SMARCB1
